Paper: PMC13581278
Gene lists read by software from the paper's tables and supplementary files (Rummagene). Names were converted to human gene symbols, whatever the organism studied; row order is not kept.

Column: Table2.xlsx-Sheet1-gene_id; Table2.xlsx-Sheet1-gene_name
Genes (98): HOMER2, INAVA, AFAP1L2, MAP3K5, WNT7B, LZTS1, ARL4C, MACROD2, SVIL, KCNK3, NEK6, SCARF1, ALDH1A3, OSCAR, TGFBR2, ARHGAP22, IL20RB, VEPH1, CDH4, VCAN, P2RY6, CCN1, HS3ST3A1, NCEH1, GLIPR1, PTDSS1, CYP26B1, RPL10, PSAT1, PHLDA1, NECTIN1, PTPRM, OTUB2, FOSL1, ALCAM, ZBTB38, DNAJC15, EXT1, LAPTM5, SPOCK1, MOB3A, CARD10, LOXL2, UBASH3B, RPL22L1, LRP3, FXYD5, TM4SF1, NAV1, SHISA2, ETS1, KLF6, DPYSL3, TSPAN18, UACA, BRINP1, PLK2, MGLL, PLP2, ABCA1, SDC2, LRP12, ITGB3, SLC2A1, DCDC2, PLCG2, TRIM55, G0S2, TUBA4A, SOX4, NPAS2, WNT5A, CD82, COTL1, SHISAL1, SLC7A5, KRT81, SMAD7, VASP, SIRPA, PVR, UNC5B, EI24, S100A2, TGM2, SYTL3, FHOD3, MYC, ETV4, SLC6A6, KCNMA1, NTN1, ALDH1L2, TGFB2, CLEC11A, TNFSF12, ST3GAL1, SERINC2
